Paper: PMC5145001
Source: Rummagene, which extracts columns of genes from supplementary tables. Genes are given as human symbols even where the study used another organism, and not in the table's order.

Column: v1.xml-Table_1-Unnamed_20
Genes (7): ABI3BP, GSDMB, IKZF3, MICA, NAF1, ORMDL3, ZPBP2

Column: v1.xml-Table_2-Gene
Genes (15): CDHR3, DENND1B, GSDMA, GSDMB, HLA-DPB1, IL2RB, IL33, IL33R, IL6R, ORMDL3, PDE4D, PGAP3, PYHIN1, SMAD3, TSLP
